Paper: PMC9261079
Source: Rummagene, which extracts columns of genes from supplementary tables. Genes are given as human symbols even where the study used another organism, and not in the table's order.

Column: 40104_2022_Article_729.nxml--Gene
Caption: ZP4, RIMS1, RAB3A, UNC13B, SYT6, EQTN, IZUMO1, SPACA3, CD9, and IZUMO1R were screened in **2**  Male fertility prediction value of single markersEQTNZP4UNC13BRIMS1SPACA3
Genes (5): ZP4, UNC13B, SPACA3, EQTN, RIMS1

Column: 40104_2022_729_MOESM1_ESM.docx-0-Gene
Caption: Reverse transcription was performed using PrimeScript **1**  Additional file 1: Table S1. Primers designed for RT-qPCR. Table S2. Sperm motility, motion kinematics, and capacitation status of 20 randomly selected boar spermatozoa. Table S3. Average litter size of high-, medium-, and low-fertility groups after clustering
Genes (13): GAPDH, SYT6, SPATA46, LYZL6, UNC13B, IZUMO1R, RIMS1, IZUMO1, CD9, EQTN, ZP4, SPACA3, RAB3A
